Paper: PMC9420555
Gene lists read by software from the paper's tables and supplementary files (Rummagene). Names were converted to human gene symbols, whatever the organism studied; row order is not kept.

Column: 10-1055-a-1825-2915-s210564.xls-Table_S2-Unnamed_2; 10-1055-a-1825-2915.nxml--Gene_symbol
Caption: Supplementary Material
Genes (45): A2M ABHD12B AGT AHSG ALB ANXA5 APOA1 APOA2 APOA4 APOB APOE APOH C3 C4B CFB CFH CNTN4 CP DEFA1 F2 FXR1 GC HACD3 HBA1 HBB HP HPX ITIH1 ITIH2 ITIH4 KNG1 LGALS1 LGALS3BP OGDH ORM2 PCK2 RTN1 SERPINA1 SERPINC1 SERPIND1 SERPINF2 SERPING1 STAT1 TF VTN

Column: 10-1055-a-1825-2915-s210564.xls-Table_S3-Unnamed_2
Caption: Supplementary Material
Genes (37): ABLIM3 ACAA2 ADAMTS10 ANXA5 APOB APOE CD82 CDK11B CDK5RAP3 CLIP1 DEFA1 DOP1B DPP7 EEF2 EIF3A GGH GHDC H4C1 HBA1 HBB IPO9 ITPR2 KRT10 KTN1 LAP3 LCP1 LGALS1 LGALS3BP MAN2A1 MYL6B PPP3R1 PTRHD1 RPIA RPLP2 SLC9A1 ST3GAL6 VIM

Column: 10-1055-a-1825-2915-s210564.xls-Table_S4-Unnamed_2
Caption: Supplementary Material
Genes (19): AGT APOA1 CCS CLDN3 CP F2RL3 FSTL1 GSTM2 KRT9 NID2 NMT1 OGDH POTEF PYGL RAP1B RARRES2 SERPINA1 SULT1A1 TTYH3

Column: 10-1055-a-1825-2915-s210564.xls-Table_S5-Unnamed_2
Caption: Supplementary Material
Genes (116): ABCB9 ABLIM3 ACAA1 ACAA2 ACADM ACADSB ACO1 ACTRT1 ADAMTS10 ALAD APPL2 ARHGAP17 ARL8A BICD2 CCN2 CCS CD36 CD82 CDK11B CDK5RAP3 CETP CLCN3 CLDN3 CLIP1 CRYL1 CTSC CUL5 CXCR4 DARS1 DCTN5 DDX3X DOP1B DYNC1H1 DYNC1LI1 EEF1A1 EEF2 EIF3A EIF6 EMILIN1 F2RL3 FLOT1 FLOT2 FSTL1 GART GCLM GFUS GGH GHDC GK GNB1 GSTM2 GUCY1B1 H4C1 HMGCS1 HUWE1 IPO9 ITPR2 KRT10 KRT6A KRT9 LAT LBP LCP1 LDLRAP1 LIMS2 MACF1 MAN2A1 MAVS MFSD1 MGST1 MIF MTM1 MYL6B MYO1C NADSYN1 NARS1 NDUFA9 NDUFS8 NID2 NLRX1 PDIA5 PDK1 PGM1 POTEF PPP3R1 PRDX2 PRKAR2B PTRHD1 PYGL RAB13 RAP1B RARRES2 RHOB RPLP2 SERPINH1 SHMT1 SLC16A3 SPAG9 ST3GAL6 SULT1A1 TACC1 TC2N TLN2 TM9SF3 TMT1A TTYH3 TUBA8 TUBAL3 TUBB TUBB4B TXNRD1 UBA6 VIL1 VIM VTA1 VWF
